Paper: PMC7468483
Source: Rummagene, which extracts columns of genes from supplementary tables. Genes are given as human symbols even where the study used another organism, and not in the table's order.

Column: fcell-08-00818.nxml--Target
Caption: 2006; Stern et al., 2010. Here, we summarize the current knowledge on miRNAs dysregulation (**Table 1**)  Differential expression of miRNAs in ocular autoimmune disordersIL-10; TLR4IL-10FOXO3TAB2Ets-1OSM; CCL1TNF-α; NF-κB1NUMBZNRF3PTENPDCD4EGR-1BAFFIRAK-1
Genes (9): EGR1 FOXO3 IL10 NUMB PDCD4 PTEN TAB2 TNFSF13B ZNRF3
